Paper: PMC10794662
Source: Rummagene, which extracts columns of genes from supplementary tables. Genes are given as human symbols even where the study used another organism, and not in the table's order.

Column: fimmu-14-1345734.nxml-Table_3-Gene
Genes (20): CIDEC, DEFA3, DEFA4, PLIN1, SULT2A1, H4C3, MS4A3, TRARG1, MMP8, CYP17A1, WDR72, HBD, CYP11B1, C14orf180, PRTN3, PCOLCE2, HSD3B2, MC2R, H4C2, CEACAM8

Column: fimmu-14-1345734.nxml-Table_4-Gene
Genes (19): RBBP8NL, PAX3, UTS2, CGA, H3C11, H2BC14, H2BC10, ADCYAP1, POU5F2, PKLR, RESP18, H2BC13, GRP, H4C13, HES3, CST1, NTSR2, CHRNB3, UCN3

Column: DataSheet_1.docx-5-Gene
Genes (6): MGST1, IGF2, SERPINE1, CIP2A, CHL1, ERBB3
